Paper: PMC9605497
Source: Rummagene, which extracts columns of genes from supplementary tables. Genes are given as human symbols even where the study used another organism, and not in the table's order.

Column: marinedrugs-20-00596.nxml--Unnamed_0
Caption: Based on the qPCR array result (**Table 2**)  Expression profile of treatment medium containing Sh-EGFl-1 and rhEGF against serum-free medium as the negative control, according to the signaling pathways activated by EGFRMAPK signalingCBLSHC1HRASRASA1 (p120GAP)RAP1AATF1ATF2NFATC3CASP3CASP9MAP2K1 (MEK1)MAP2K4 (MKK4)MAP2K7 (MKK7)MAP3K2 (MEKK2)MAPK1 (ERK2)MAPK10MAPK3 (ERK1)MAPK8MAPK9MKNK1RPS6KA5 (p70S6K)RPS6KB1 (p70S6K)TP53DUSP1DUSP6IKBKBPI3K signalingGRB2GAB1P13KCAPIK3R1PIK3R2E1F4EPDPK1 (PDK1)AKT1AKT3IKBKB (IKK)GSK3AGSK3BNFKBCCND1JAK-STAT signalingSRCSTAT3STAT5JAK1FOSJUNELK1PLC gamma signalingPLCG1 (PLC)PPP2CA (TSC2)PRKCARho signalingRHOA
Genes (33): AKT1 AKT3 ATF1 ATF2 CASP3 CASP9 CBL CCND1 DUSP1 DUSP6 FOS GAB1 GRB2 GSK3A GSK3B HRAS IKBKB JAK1 JUN MAPK10 MAPK8 MAPK9 MKNK1 NFATC3 PIK3R1 PIK3R2 PRKCA RAP1A RHOA SHC1 SRC STAT3 TP53
